Paper: PMC8949091
Gene lists read by software from the paper's tables and supplementary files (Rummagene). Names were converted to human gene symbols, whatever the organism studied; row order is not kept.

Column: genes-13-00514.nxml--Gene_OMIM
Genes (16): KMT5B, KMT2C, KDM1A, EHMT1, NSD2, KDM5C, KDM6A, KMT2A, KMT2D, EZH2, SETD1A, KMT2B, NSD1, PHF8, SETD2, ASH1L
